Paper: PMC7919782
Gene lists read by software from the paper's tables and supplementary files (Rummagene). Names were converted to human gene symbols, whatever the organism studied; row order is not kept.

Column: brainsci-11-00246.nxml--Gene_Disease
Genes (9): PRKCG, SPG7, TUBB4A, STUB1, GJC2, SPG11, SYNE1, KIF1B, TTPA
